Gene lists read by software from the paper's tables and supplementary files (Rummagene). Names were converted to human gene symbols, whatever the organism studied; row order is not kept.

Genes (343): AAMP AARS1 AARS2 AASS ABRACL ACAD8 ACBD7 ACOT13 ACOT7 ACTN3 ADD2 ADSS2 AGL AGRN AHCY AHCYL1 AIF1L AK4 AKR1A1 ALDH1B1 ALDH4A1 ALDOA ANK3 APEH APOE APP APRT ARFGEF1 ARHGEF10 ARHGEF2 ARID3B ARMCX1 ARMCX2 ATP2C1 ATP6V1A ATP6V1C1 ATP6V1E1 BCAM BPTF BUB1B C6orf132 CAD CALB1 CAPN1 CARHSP1 CARMIL1 CASC3 CBL CBR1 CC2D1A CCDC6 CD2AP CDC123 CDC20 CDCA7L CDH1 CDH3 CEBPZ CERT1 CGN CGNL1 CHCHD3 CHMP2B CKB CKMT1A CLDN6 CLINT1 CLIP2 CLPX CLU CLUH CNOT10 COA7 COG3 CRABP1 CRYBG1 CSTB CTH CTPS2 CUTC CXADR CYCS CYP2S1 DBT DCLK1 DCTPP1 DDX20 DHTKD1 DNAJA2 DNAJC19 DNMT3A DNMT3B DPH6 DPP3 DST DTD1 ECPAS EEF1E1 EFL1 EIF2AK4 EIF4A2 ENO2 ENOPH1 ENSA EPCAM EPRS1 EPS8L2 ERBB2 ERMP1 EXD2 FAHD2A FAM162A FBXO2 FGFBP3 FHOD1 FKBP5 FNBP1L FOXO1 FRAS1 FSD1 GALNT7 GAPDH GCA GCLC GET4 GFPT2 GGCT GLA GLDC GMDS GOLPH3L GOT2 GPI GPN3 GPT2 GSDMD GSPT2 HACL1 HAPLN3 HDHD5 HEBP1 HECTD1 HELLS HMBS HMGN5 HMMR HMOX2 HOOK1 HPDL HSPA2 HSPA4 HSPA9 HSPBP1 HSPD1 IDH1 IGF2BP3 IGSF8 IMPDH2 IQGAP2 IRF2BPL ISOC2 ITGA6 ITPK1 JARID2 JMJD1C KEAP1 KIDINS220 KIF1A L1TD1 LAD1 LARP1 LARS2 LGALS3BP LHPP LRBA LRRC47 LRSAM1 LSR LYPLA2 MACROD1 MAGI1 MAN2A1 MAP2K1 MCCC2 MDH2 MDN1 ME2 METAP1 METAP2 METTL3 MFGE8 MGME1 MSH2 MSH6 MTAP MTMR12 MYEF2 MYH14 MYO1E NACA NADK NAPRT NCDN NCKIPSD NDUFAF2 NDUFAF7 NHERF1 NLGN4X NOVA2 NQO2 NUDC NUFIP2 NUP210 OCIAD2 OCLN PACSIN2 PAK1 PARP1 PAWR PCCA PCCB PCDH1 PDCD2 PDHA1 PDHB PEBP1 PEX1 PFN1 PGAM5 PGM2 PIP4K2C PISD PLCB3 PLTP PNISR PODXL POU5F1 PPM1B PPP1R21 PRDX1 PROM1 PRPS1 PRRC2B PSIP1 PSME1 PSME2 PTGES2 PTGIS PTGR2 PTPRZ1 PWWP2A PYCR2 RAB11B RAB3GAP2 RAP1GAP2 RBM27 RBPMS RCC2 REEP5 RELCH RRM2B SACK1D SACM1L SALL2 SAMHD1 SEPHS1 SETD3 SFRP2 SH3GLB2 SIRT1 SIRT5 SLC29A1 SLC2A3 SLC38A2 SLC39A10 SLC4A7 SLC75A1 SLC7A3 SOX2 SPAST SRI SSBP1 STAT1 STAT3 STK26 STRAP STRBP STX6 STXBP1 SYNJ2BP-COX16 TACC3 TALDO1 TARS1 TBC1D15 TCF3 TDRP THY1 THYN1 TIMELESS TIPIN TJP2 TKT TMEM205 TMX1 TNIK TNRC6B TPD52 TRAPPC6B TRIM71 TRIP6 TRMT1 TRPT1 TTC19 TTC39C TTK TTLL12 TUFM TXLNG UBE2G1 UBE2K UBE2Z UBR2 UBR4 UBR5 UQCRC1 UQCRQ USP28 USP32 USP48 USP9X UTRN VASP VRTN VSNL1 WBP2 WDFY1 WDR44 WDR62 YWHAG ZC3HAV1 ZFC3H1 ZIC2 ZNF217
Column: Table_3.XLSX-Sheet1-Day_0
Caption: protein abundance values. The list of proteins specific to each day is given in **Supplementary Material 2 (Table 3)**  Click here for additional data file

Genes (129): AAGAB ABCF2 ABLIM1 ACLY ACSS3 AK6 ALDH1A2 ANGPTL2 ATAD3A B4GALT1 BAZ1A BMS1 BRIX1 BYSL CA2 CACTIN CCDC86 CDC27 CDK4 CDK9 CTNNB1 CYP51A1 DDAH1 DDX24 DHX30 DKK1 DLG1 DNAJB12 DOCK11 DSG2 EDARADD EEF1B2 EFHD1 EIF5 EIF5A FABP5 FAM169A FDX1 GLTP GLUL GMNN GNL3 GSKIP GTPBP4 HSPH1 ING5 ITM2C ITPR1 KANSL1 KHDRBS3 LANCL1 LARP4 LENG8 MAK16 MAP3K7 MCC MED4 MIXL1 MLLT11 MSI1 MSX2 MTHFD1L MYO1B NAPG NARS1 NAV2 NIFK NME1-NME2 NOL10 NOP2 NTMT1 NUDT10 NUDT15 P3H2 PA2G4 PAPSS1 PCBP4 PDK1 PDZRN3 PFDN2 PGRMC1 POM121 POP1 PPAN-P2RY11 PPP1CC PPP1R2 PRKCD PRTG PTBP3 PUM3 RABGGTB RAPH1 RBM28 RBP1 RRP1B RYBP SALL1 SERPINB3 SERPINE2 SETD7 SFN SGTB SKA1 SKP2 SLC12A2 SLK SRGAP2 TACC2 TBXT TFAP4 TIMM17A TIMM21 TIMM23B TIMM50 TM9SF4 TOR1AIP2 TUBB2A UAP1 UCHL5 URB1 UTP14A UTP20 VAMP7 VBP1 VIRMA WLS WNT5A WNT5B YRDC
Column: Table_3.XLSX-Sheet1-Day_3
Caption: protein abundance values. The list of proteins specific to each day is given in **Supplementary Material 2 (Table 3)**  Click here for additional data file

Genes (175): ACAD9 ACP2 ACSF2 ADGRL2 ADPRS AHDC1 AIDA AKR1C2 AKR7A2 ALDH16A1 ANKS1A ARF5 ARID1B ARL2BP ARMCX3 ATRX BACC1 BCL7A BCLAF1 BDH2 BPNT2 CA14 CACHD1 CALM2 CBX1 CBX5 CCS CD276 CD99L2 CDK6 CDKN1C CHMP4B CNPY4 CNTFR COL18A1 COL2A1 COL6A3 COPS5 CPSF7 CRB2 CRMP1 CTNND1 CYB5B CYP27A1 DCHS1 DIDO1 DNAJC9 DOCK1 DYNC1H1 DYNC1I2 DYNLL2 EFNB1 EIF4EBP2 ENPP1 EPB41 EPHB4 ERLIN1 ERLIN2 EVL EWSR1 FAF2 FLYWCH2 FTO FUBP1 FXYD6 GAA GAMT GBF1 GON7 GSTM2 H1-10 HACD3 HDAC1 HDGF HDGFL2 HEPH HMGB1 HMGB2 HMGN1 HNRNPD HNRNPUL2 HTATSF1 IFT74 IGDCC3 ILF3 KHSRP KLC4 LAMTOR2 LBR LCP1 LLGL1 LMNB1 LNPK LRRC41 MAGT1 MARCKS MARCKSL1 MAVS MDK MESD MIA3 MICAL1 MMUT MPZL1 NCAM1 NCBP3 NCSTN NDE1 NDRG2 NDUFB9 NEK9 NEO1 NID2 NIT2 NONO NSFL1C NT5DC2 NUCKS1 NUMA1 OTUB1 PBX1 PBX2 PC PCYOX1 PDGFRA PDS5B PGM1 PHLDB2 PKN2 PLXNA1 PRP4K PRPF39 PTPN13 PTPRS PUDP RABL6 RCOR1 RSF1 SDCBP SDK2 SEC24C SELENBP1 SETDB1 SETMAR SGPL1 SHMT1 SMARCB1 SMARCC2 SMARCD1 SMARCE1 SPC24 SPIN1 SRP14 SSBP3 STAM2 STAU2 STMN1 SVIL SYNE2 TBC1D13 TCAF1 TCF20 TOP1 TOP2B TP53BP1 TPP1 UBA1 UFC1 YAP1 ZC3H4 ZNF207 ZNF318 ZNF428 ZNF512 ZNF608
Column: Table_3.XLSX-Sheet1-Day_5
Caption: protein abundance values. The list of proteins specific to each day is given in **Supplementary Material 2 (Table 3)**  Click here for additional data file

Genes (21): ARF1 ATP5MG COL14A1 FH H4C13 HMGCS1 KRT10 KRT2 KRT5 LDLR LRPPRC LSM6 MED15 MSTO1 NIP7 PEA15 RBM17 RBM19 SNRPD3 TKFC TRIM65
Column: Table_3.XLSX-Sheet1-Day_7
Caption: protein abundance values. The list of proteins specific to each day is given in **Supplementary Material 2 (Table 3)**  Click here for additional data file

Genes (220): ACOT9 ACTA2 ACTB ACTN1 ACTN4 ACTR2 AK1 ANXA1 ANXA2 ANXA4 ANXA5 ARFGAP1 ARFGAP3 ARHGAP1 ARMC9 ARPC5 ATP2B1 ATP2B4 BAG3 BRD4 C1orf198 CALD1 CAMK2D CAPZA2 CAT CAVIN1 CCDC80 CDK5 CFL2 CKAP4 CLIC1 CLIC4 CLIP1 CLTB CMPK1 CNN1 CNN2 CNTN1 COL11A1 COL12A1 COL1A1 COL1A2 COL3A1 COL4A2 COL5A1 COL5A2 COLGALT1 CPPED1 CSPG4 CSRP1 CSRP2 CTTN DBNL DCTN1 DECR1 DLD DNAJC21 DPP4 DSTN DUSP3 DYNC1LI2 EDIL3 EEA1 EGFL6 EHD1 ENDOD1 EPB41L3 ERP44 ESD FAM114A1 FBLN1 FERMT2 FILIP1L FKBP9 FLNB FLOT2 FN1 FSTL1 GDI1 GMPPA GMPPB GNAI1 GNG12 GOLGA3 GPC4 GPC6 GPX8 GSN GSTP1 HCCS HDLBP HPX HSPB1 HTRA1 HYOU1 IKBIP ILK ITGA1 ITIH4 KCTD12 KRT8 LAMB2 LAMC1 LASP1 LGALS1 LMCD1 LMNA LMOD1 LPP LUM MAP1A MAP1B MAP4 MAPK14 MME MPRIP MSN MYDGF MYH10 MYH9 MYL12A MYL9 MYO1C MYOF NANS NAPA NDUFB5 NEDD4 NEFM NENF NEXN NIBAN1 NIBAN2 NQO1 NRP1 NUCB2 OPTN P3H1 P3H3 P4HA1 P4HA2 P4HB PALLD PCBD1 PDIA5 PDLIM1 PDLIM4 PDLIM5 PDLIM7 PFKP PGM3 PGM5 PLEC PLIN3 PLOD1 PLOD2 PLOD3 PLS3 PLXNB2 POTEI PPIB PRDX5 PRKAA1 PRRC1 PYGB PYGL RAB1B RAI14 RANBP2 RAP2C RGCC RNH1 RRAS RRBP1 RSU1 RTCA S100A10 S100A6 SARM1 SDC2 SEC22B SEC23A SERPINB6 SERPINH1 SLIT2 SNX12 SNX3 SSR4 SSU72 STRN STX7 TAGLN2 TENT4B TF TGFB1I1 TGFBI TGM2 TLN1 TLN2 TMED2 TMED7 TMED9 TNC TNS3 TPM2 TPM4 TRIOBP TTYH3 TUBB4A TUBB6 TXNDC5 TXNRD1 UBFD1 UGDH VIM VPS28 VPS52 WARS1 XPNPEP1 ZNF185
Column: Table_3.XLSX-Sheet1-Day_10
Caption: protein abundance values. The list of proteins specific to each day is given in **Supplementary Material 2 (Table 3)**  Click here for additional data file

Paper: PMC9357895
